Paper: PMC13609553
Gene lists read by software from the paper's tables and supplementary files (Rummagene). Names were converted to human gene symbols, whatever the organism studied; row order is not kept.

Column: v1.xml-Table_5-Target_Gene
Genes (9): SMAD4 TGFBR2 PTEN TNFAIP3 BCL2 PDCD4 TAB2 TLR4 IL6
